Paper: PMC12280951
Source: Rummagene, which extracts columns of genes from supplementary tables. Genes are given as human symbols even where the study used another organism, and not in the table's order.

Column: pnas.2405023122.sapp.pdf-7-C1
Genes (22): BBS9, C12orf57, C2, C3, C4A, C5, C6, C7, C9, CD82, CDK5RAP1, CKLF, CNOT11, MIEN1, NUCLEOLIN, PLAC8, POLR3E, POLR3F, POLR3G, POLR3H, SUPT20H, TBL1XR1
